Paper: PMC2216076
Source: Rummagene, which extracts columns of genes from supplementary tables. Genes are given as human symbols even where the study used another organism, and not in the table's order.

Column: bcr1765-S3.xls-Sheet1-UniGene_Symbol
Caption: the older cohort relative to the younger cohort (Figure 4a). This signature (Additional file **3**)  Additional file 3An Excel file containing a table presenting the PAM-derived age signature selected on the bases of minimizing individual cross-validation errors for both old and young cohorts. The 'o score' and the 'y score' represents a probe's contribution to the classification into the corresponding age cohorts  Click here for file
Genes (118): ALDH3B2, ANP32E, AREG, ARNT2, ATP6V1B1, AURKA, C1orf115, CARTPT, CCDC170, CDC20, CDC7, CDH3, CELSR2, CLMN, COBLL1, COL4A6, COL9A2, CPM, CRIM1, CSE1L, CST4, CXCL13, CYB5A, DACH1, DCAF10, DIO2, DLGAP5, DST, EFNA1, ENTPD3, ENTPD5, EPYC, ESR1, ESRRG, ETV1, FAM234B, FASN, FLRT3, FMO1, G0S2, GAD1, GATM, GCLM, GPC4, GREB1, GULP1, HMGCS2, HOXB5, HOXB6, HPGD, IFI27, INHBB, IQGAP2, ITPR1, KCNN4, KIF2C, KPNB1, KRT17, KRT23, LAMA3, LAMB3, LAMC2, LCN2, LEF1, LGALS8, LRP2, MAD2L1, MANSC1, MMP9, MSMB, MYBL1, NLRP2, PEG3, PLIN1, PLN, PPFIBP2, PRSS2, PTGES, PTHLH, PYGL, RAI2, RANBP2, RBBP8, REEP1, RHOBTB3, RNASE4, RRM2, S100A14, S100A2, S100A7, SASH1, SC5D, SCD, SCGB1D2, SCGB2A1, SCGB2A2, SERPINA1, SERPINA5, SERPINA6, SERPINB5, SEZ6L2, SLC12A8, SLC25A12, SLC26A2, SOD3, ST6GALNAC5, SYNC, TCN1, TFPI2, TMC5, TNC, TNFSF10, TOP2A, TP63, TRIM29, TYMS, UST, WWOX

Column: bcr1765-S4.XLS-Sheet1-UniGene_Symbol
Caption: ESR1 and AREG were among the **4**  Additional file 4An Excel file containing a table presenting the PAM-derived PR signature selected on the bases of minimizing individual cross-validation errors for both PR-negative and PR-positive groups. The 'neg score' and the 'pos score' for each probe denotes its contribution to the classification of the PR status of a particular tumor  Click here for file
Genes (78): ACADM, ACTG2, ADCY1, ALDH1A1, ASAH1, ATP2A3, BCL6, CBFA2T3, CD302, CD44, CDC42EP3, CHPT1, CLDN3, CLSTN2, COL14A1, CRAT, CTSD, CXCL14, CXCL2, DHCR7, DST, EGR3, ENTREP1, EPHB3, FCGBP, GATM, GGT1, GGTLC1, GINS2, GPRC5A, GRB14, GSTM1, GSTM2, GSTM3, H2AC25, ISG20, KCNK1, KCNMA1, KIF13B, LAD1, LITAF, LRIG1, MAOB, MAPT, MATN2, MSMB, MYH11, NAT1, NLRP2, OASL, OSBPL8, PBX3, PCSK1N, PDCD4, PGR, PIP, PLSCR4, PSD3, PTPRT, RTN1, SCGB1D2, SCGB2A2, SCUBE2, SEPTIN10, SERPINA1, SERPINA6, SPART, STEAP1, SYT1, TDO2, TGFBR3, TMEM47, TPSAB1, TPSB2, TREM2, TRPS1, TSPAN8, ZBTB18

Column: bcr1765.nxml--UniGene_symbol
Genes (68): ANG, AREG, ARHGDIB, ATP6V1B1, AURKA, C2CD2, CALM3, CCDC28A, CCL3, CDC14A, CLEC5A, CLMN, COBLL1, CPM, CYB5A, DBI, DIO2, DLGAP5, EFNA1, ELL3, ELOVL2, ENTPD5, EPYC, ESR1, FAH, FGFR1, FUCA1, GATM, GLRX, GOLM1, GREB1, HOXB2, HOXB5, HOXB6, HOXB7, HPGD, IQGAP2, ITGA2, ITPR1, KIF2C, LAMA3, MANSC1, MARCHF8, PANX1, PDE4A, PPFIBP2, PRSS1, PRSS2, PTHLH, PYGL, RAD54B, RANBP2, RHOB, S100A2, SASH1, SC5D, SEPTIN6, SLC12A8, SLC17A9, SLC25A12, ST6GALNAC5, TAPBPL, TGOLN2, TMC5, TNFSF10, TP63, UST, VWA1

Column: bcr1765-S2.xls-Genes_Up-regulated_by_MAPK-UniGene_Symbol
Caption: subtype markers [38] and a gene proliferation signature [39] (gene signatures in Additional file **2**)  Additional file 2An Excel file containing a table presenting the gene sets used for GSEA. All gene sets were mapped to corresponding UniGene symbols for input into the GSEA software  Click here for file
Genes (114): ABCC3, ACTN1, ADM, ANGPTL4, APOBEC3B, ARHGEF1, ARPC1B, ARSB, ASPH, B3GNT3, C11orf24, C5, CADPS2, CAPN2, CAST, CD63, CDK2AP2, CLCF1, CLIP2, CSGALNACT1, DBNDD2, DIAPH1, DNMBP, E2F4, EHBP1L1, ELF3, ELF4, ELL2, ENC1, EPAS1, EPHA2, EPS8L2, ESRRA, ETV4, ETV5, FADS1, FADS3, FHOD1, FKBP1A, FKBP2, FOSL2, FTH1, GABBR2, GADD45A, GNAI2, GRAMD2B, HABP4, HLA-B, HLA-C, HLA-E, HLA-F, HLA-G, IFITM3, IFNAR2, IRF1, ITGA3, JUNB, LGALS1, LGALS3BP, LIPA, LMNA, MAFF, MPZL2, MVP, NPAS2, NQO1, NUP42, OPTN, PAFAH1B1, PARD3, PARP12, PDE9A, PDGFA, PIP4K2C, PLD1, PLSCR1, PPME1, PPP2R5B, PRKCA, PRKCH, PRSS22, PTK2B, PXMP2, PYGL, RBMS1, RELB, RHOG, RIPOR1, S100P, SAT1, SBF1, SCCPDH, SFN, SLC22A4, SLC2A6, SLC36A1, SMCO4, SMURF1, SP100, SPATS2L, SPRY4, SRCAP, STYXL1, TAPBP, TAPBPL, TBC1D8, TNFAIP1, TNFRSF21, TRIM5, UPK3B, VEGFA, ZC3HAV1, ZFP36, ZFP36L1

Column: bcr1765-S2.xls-Genes_Down-regulated_by_MAPK-UniGene_Symbol
Genes (251): AAR2, ABHD10, ACACB, ACKR3, ADCY1, ADGRG1, ADIPOR2, ADIRF, ADNP, AHCY, AKTIP, ANAPC5, ANGEL1, AOPEP, APAF1, APIP, ARHGEF9, ARL1, ARMCX6, ATP5ME, ATPAF2, AVL9, BCAT2, BCKDK, BCL11B, BCL2, BCS1L, BMERB1, BTG1, C2CD5, CACNA1D, CASP6, CCDC170, CDV3, CELSR2, CHPT1, CHTOP, CINP, CITED2, CKS2, CNOT9, COX6C, CPS1, CRBN, CSE1L, CSPG5, CSTF3, CXCL12, CYP2J2, DCPH1, DDAH1, DDX27, DHX40, DLC1, DNAJB12, DNMT3B, DNPEP, EFHD1, EGR3, EIF2B4, EIF3C, EIF3E, ELF5, ELOVL4, ENY2, ESR1, FAM216A, FAM234B, FAN1, FASTK, FBXO28, FBXW2, FGFR4, FLNB, GALC, GALNT12, GAS2L1, GDAP1, GEMIN6, GNPTAB, GPC5, GPD1L, GREB1, GTF2E1, H2AZ2, HEBP1, HELZ, HEMK2, HSPB8, HTR2C, ID2, IFT122, IFT52, IFT57, IFT74, IGFBP5, IGSF3, INSIG2, INSR, INTS13, ITGAE, ITPK1, ITPRID2, KBTBD4, KCNK15, KCNK5, KIF5C, KRT13, KRT24, LAGE3, LAMTOR2, LANCL2, LSM3, LTA4H, LTBP1, MAP3K8, MAP7, MCM2, MDC1, MEAF6, MECOM, MPDZ, MPPED2, MRFAP1L1, MRPS30, MRS2, MSMB, MTIF2, MTMR1, MYB, NAP1L1, NCAM2, NDUFA8, NDUFV2, NEK4, NET1, NHERF1, NOL11, NOP16, NPR3, NR4A2, NR5A2, OSBPL9, OSER1, OSGEPL1, OSTF1, P2RX4, PAPOLA, PBX1, PCMT1, PCMTD2, PCP4, PDCD4, PDGFC, PDS5A, PDZK1, PEX7, PGR, PI4KB, PIAS2, PIK3C3, PLCG1, PLCH1, POLD2, POLG2, PRDM4, PRDX3, PRICKLE4, PROS1, PRPF31, PSMD4, PSTPIP2, RAB29, RAD21, RASGRP1, REEP1, REL, RET, RFC1, RIDA, RLN2, RMND1, RPL13A, RPL15, RPL18, RPLP0, RPN2, RPS11, RPS21, RSBN1, RUNDC3B, RUVBL2, SARAF, SCAF8, SDC2, SEMA3B, SGCG, SH3BP5, SIAH1, SLC15A2, SLC25A10, SLC25A12, SLC25A21, SLC25A6, SLC35A3, SLC35E3, SMAD7, SMARCE1, SNX4, SPATA7, ST8SIA3, STAG1, STUB1, SUSD4, TAB2, TATDN2, TBC1D5, TCFL5, TCN1, TDRD3, TFF1, TGIF2, TIAM1, TMEM14A, TMEM183A, TMPRSS3, TOB1, TOP2B, TPD52L1, TRAF3IP2, TRIAP1, TRIM23, TST, TTC39A, TXNL4A, UBE3B, UBP1, UGT2B15, UNC13B, UQCC1, UQCR10, UST, WNT2B, WRAP53, XPO7, ZFP64, ZFP69B, ZNF239, ZNF432, ZNF512B, ZNF83

Column: bcr1765-S2.xls-Luminal_Markers-UniGene_Symbol
Genes (20): BTF3, C4A, CCNG2, DAZAP2, DNAJC12, ESR1, FUT8, GATA3, GSTM3, KRT18, LRBA, MUC1, MYB, PDCD4, RABEP1, SLC39A6, SLC9A3, TCEAL1, TFF3, XBP1

Column: bcr1765-S2.xls-Proliferation_Markers-UniGene_Symbol
Genes (67): ANP32E, APOBEC3B, AURKA, BIRC5, BLM, BUB1, CCNB1, CCNB2, CCND1, CCNE2, CDC25A, CDC25C, CDC7, CDCA3, CENPF, CKAP2, CTTN, DLGAP5, DONSON, ECT2, EZH2, FEN1, GINS2, GTSE1, HELLS, HMGCS1, HMMR, IDI1, INSIG1, KIF11, KIF20A, KIF4A, KPNA2, LDLR, LMNB1, MAD2L1, MCM4, MELK, MKI67, MYBL2, NDC80, NEK2, NUP210, NUSAP1, ORC6, PBK, PLK1, PLK4, PPFIA1, PRC1, PTTG1, RACGAP1, RFC4, RHOD, RRM2, SHCBP1, SMC4, SNAPC5, SPAG5, SPC25, STMN1, TMEM97, TOP2A, TPX2, TTK, TYMS, UBE2C
